Paper: PMC11142212
Gene lists read by software from the paper's tables and supplementary files (Rummagene). Names were converted to human gene symbols, whatever the organism studied; row order is not kept.

Column: media-1.xlsx-Supplementary_table_1-Unnamed_4; media-1.xlsx-Supplementary_table_3-Unnamed_5; media-1.xlsx-Supplementary_table_6-Unnamed_2
Genes (6): NOTCH2 NOTCH1 PPM1D TP53 NOTCH3 FAT1

Column: media-1.xlsx-Supplementary_table_2-Unnamed_4
Genes (56): DLL1 VWF ITGA6 HEYL RBPJ DCN HES5 HEY1 MAML3 WNT7B MKI67 GLI2 S100A9 KLF4 COL1A2 SMO HEY2 DLL4 WNT4 HES1 NGFR HES7 CDH1 MAML2 DLK2 GLI1 JAG2 MAML1 CD14 PTCH1 ITGB1 TP63 WNT10A CD34 KRT4 TOP2A UBE2C NOTCH3 EPCAM KLF5 ITGB4 JAG1 KRT14 KRT5 GTSE1 KRT15 KRT13 WNT5B KRT23 BIRC5 COL17A1 S100A8 KRT7 SPRR3 DLL3 LY6D
